Paper: PMC8166915
Source: Rummagene, which extracts columns of genes from supplementary tables. Genes are given as human symbols even where the study used another organism, and not in the table's order.

Column: 41438_2021_571_MOESM12_ESM.xlsx-Tab_S12-Unnamed_1
Caption: Table S12. QTLs controlling cracking tolerance in population R×G for model 0, without covariates. The option ‘1-QTL per linkage group’ was used. Single and multi-year analyses are presented
Genes (8): BAG6, C6orf47, CD1A, CD1C, CD1D, GPANK1, MSH5, PRB3

Column: 41438_2021_571_MOESM9_ESM.xlsx-Tab_S9-Unnamed_1
Caption: every year of the study, with PVE values ranging from 17.1% to 25.8% (Table **S9**)  Table S9. QTLs controlling cracking tolerance in population R×G for model 1, considering climatic (rainfall) and fruit quality-related (FW and FF) covariates. The option ‘1-QTL per linkage group’ was
Genes (9): BAG6, C6orf47, CD1A, CD1C, CD1D, CLIC1, GPANK1, MSH5, PRB3
